Source: Rummagene, which extracts columns of genes from supplementary tables. Genes are given as human symbols even where the study used another organism, and not in the table's order.

Genes (24): METTL14, CBLL1, ZC3H13, ALKBH5, FTO, IGF2BP2, HNRNPC, METTL16, VIRMA, YTHDC1, LRPPRC, ELAVL1, YTHDF3, RBM15B, WTAP, IGF2BP1, RBM15, YTHDC2, METTL3, IGF2BP3, HNRNPA2B1, FMR1, YTHDF2, YTHDF1
Column: DataSheet1.docx-0-Gene; DataSheet1.docx-1-Tag

Paper: PMC12832112
